Paper: PMC3276077
Gene lists read by software from the paper's tables and supplementary files (Rummagene). Names were converted to human gene symbols, whatever the organism studied; row order is not kept.

Column: IJBC2011-967419.nxml--Gene
Caption: in the cytoplasm and has a fixed sequence and structure where ATP-binding occurs [15]. **Table 1**  The ABC transporters expressed in breast tissueABCB1ABCC1ABCC4ABCC5ABCC10ABCC11ABCC12ABCG2
Genes (8): ABCB1 ABCG2 ABCC1 ABCC10 ABCC11 ABCC4 ABCC12 ABCC5
